Paper: PMC9277982
Gene lists read by software from the paper's tables and supplementary files (Rummagene). Names were converted to human gene symbols, whatever the organism studied; row order is not kept.

Column: 43141_2022_Article_388.nxml--Host_DDR_proteins
Genes (6): DCTPP1 IMPDH2 DDX1 CUL2 DNMT1 HDAC2
